Paper: PMC11402841
Gene lists read by software from the paper's tables and supplementary files (Rummagene). Names were converted to human gene symbols, whatever the organism studied; row order is not kept.

Column: 12519_2023_771_MOESM1_ESM.pdf-0-ACTH_combined_with_MgSO4
Genes (38): CDH1 CDKL5 CHD2 NID2 ALG13 SLC25A22 KCNMA1 CUBN IQSEC2 MMD MMUT GRIN2B ASAH1 CACNA1H SLC19A3 PCDH19 RELN FLNA ATP7A SCN2A SCN1A CASR ARX EEF1A2 SCN8A MECP2 STXBP1 CACNA1A SCN3A KCNQ2 NFASC KCNB1 RARS2 SETD5 PIGA RBFOX3 CNTNAP2 SPTAN1
